Paper: PMC8076766
Source: Rummagene, which extracts columns of genes from supplementary tables. Genes are given as human symbols even where the study used another organism, and not in the table's order.

Column: mmc3.xlsx-2_days_CI-IC-Gene_names; mmc3.xlsx-2_days_CI-IC-Gene_names_1
Caption: study related to Figures 3, 4, and S4 are available as Tables S1 and **S2**  Table S2. SILAC-based quantitative mass spectrometry datasets derived from the analysis of CI immunocapture eluates of untreated 143B−/−NDUFS3 cells versus cells treated with 100 ng/mL doxycycline for 2, 4, and 8 days, related to Figure 4
Genes (175): ACAD9, AGK, ANKRD6, ANKRD62, ATP5F1A, ATP5F1B, ATP5F1C, ATP5ME, ATP5PO, ATPAF2, AZGP1, BCAP31, C1QBP, CALML5, CD79A, CHFR, CKAP4, COA3, COX4I1, COX5A, COX5B, COX6B1, COX6C, COX7A2, CPVL, CSTA, CTSA, CYC1, DCD, DDOST, DHX29, DMAC1, DNAJA3, DNAJC11, DNAJC19, DNAJC30, DSG1, DSP, EMD, EPB41L3, ERH, FABP5, FAR1, GADD45GIP1, GLB1, GLUL, HACD3, HADHA, HADHB, HEXIM1, HIP1, HNRNPU, HSPA5, HSPA8, HSPA9, LETM2, LGALS1, LRRC59, LYRM2, LYRM4, LYRM7, LYRM9, LYZ, MALSU1, ME2, MIEF1, MRPL12, MRPL14, MRPL24, MRPL28, MRPL4, MRPL41, MRPL43, MRPL44, MRPL46, MRPL47, MRPL49, MRPL50, MRPL53, MRPL58, MT-CO2, MT-ND1, MT-ND2, MT-ND3, MT-ND4, MT-ND5, MT-ND6, MTDH, MTNAP1, NDC1, NDFIP1, NDUFA1, NDUFA10, NDUFA11, NDUFA12, NDUFA13, NDUFA2, NDUFA3, NDUFA5, NDUFA6, NDUFA7, NDUFA8, NDUFA9, NDUFAB1, NDUFAF4, NDUFB1, NDUFB10, NDUFB11, NDUFB2, NDUFB3, NDUFB4, NDUFB5, NDUFB6, NDUFB7, NDUFB8, NDUFB9, NDUFC1, NDUFS1, NDUFS2, NDUFS3, NDUFS4, NDUFS5, NDUFS6, NDUFS7, NDUFS8, NDUFV1, NDUFV2, NDUFV3, NFS1, NGEF, OXA1L, PARP1, PGRMC1, PHIP, PIP, PPIB, RAD50, RER1, RNF39, ROMO1, RPL10A, RPL11, RPL12, RPL22, RPL27, RPL30, RPL38, RPL7, RPLP2, RPS13, RPS25, RPS3, RSBN1L, RUNX1T1, S100A9, SAMD1, SBSN, SEC61A1, SLC25A11, SLC25A3, SLC25A6, SPECC1, TBXT, TECR, TK2, TMEM126A, UQCC2, UQCRC1, UQCRC2, VDAC1, VDAC2, YIF1B, YIPF4, YME1L1, ZNF800

Column: mmc3.xlsx-4_days_CI-IC-Gene_names
Genes (463): A2ML1, ABCB10, ACAD9, AFG3L2, AGK, ALDH3A2, ALYREF, ANKMY1, ANO5, ANXA1, AP2A1, AP2S1, ARG1, ARL6IP6, ATAD1, ATP1A1, ATP1B1, ATP1B3, ATP2A2, ATP5F1A, ATP5F1B, ATP5F1C, ATP5F1D, ATP5ME, ATP5MF, ATP5MG, ATP5MK, ATP5PB, ATP5PD, ATP5PO, ATPAF2, AZGP1, BLMH, BPIFA1, BPIFB1, C1QBP, C6orf120, CALML5, CANX, CARD6, CASP14, CAT, CAVIN3, CCDC137, CCDC47, CCT2, CD2BP2, CDKAL1, CDSN, CHCHD3, CHFR, CHLSN, CHP1, CKAP4, CLTC, COA1, COA3, CORO1C, COX15, COX4I1, COX5A, COX5B, COX6B1, COX6C, COX7A2, COX7A2L, COX7C, COXFA4, CPVL, CSNK2A2, CSTA, CTNNA3, CTSA, CYC1, CYSTM1, DCD, DDOST, DDX21, DDX5, DDX56, DERL1, DHCR7, DHX29, DHX30, DHX9, DMAC1, DNAJA3, DNAJB12, DNAJC11, DNAJC13, DNAJC30, DNAJC9, DRC2, DSC1, DSG1, DSP, DTWD2, EBNA1BP2, ECM1, ECSIT, EFTUD2, EIF6, ELOB, EMC6, EMD, ENO1, ENPP1, EPB41L3, ERH, EXOSC1, EXOSC10, EXOSC5, EXOSC6, EXOSC8, FABP5, FAM162A, FBLL1, FBXL4, FHL2, FOXRED1, GALNT2, GAPDH, GARRE1, GAS2L3, GCM1, GGCT, GHITM, GLB1, GLG1, GLYR1, H1-10, H1-5, HACD3, HADHA, HADHB, HAL, HAX1, HDAC1, HDAC2, HIGD1A, HIGD2A, HMGA1, HNRNPA0, HNRNPA2B1, HNRNPA3, HNRNPAB, HNRNPC, HNRNPD, HNRNPDL, HNRNPL, HNRNPM, HNRNPU, HSPA5, HSPA8, HSPA9, HSPB1, HSPD1, IGF2BP1, IGF2R, ILF2, ILF3, IMMT, ITGA8, JUP, KPLCE, KPRP, KRAS, LACRT, LANCL1, LBR, LCN1, LETM1, LETMD1, LGALS1, LGALS7, LMNB1, LRRC59, LSG1, LTF, LYRM2, LYRM4, LYRM7, LYRM9, LYZ, MALSU1, MCU, ME2, MIEF1, MMGT1, MPHOSPH6, MRM3, MRPL1, MRPL11, MRPL12, MRPL13, MRPL14, MRPL16, MRPL17, MRPL18, MRPL19, MRPL22, MRPL23, MRPL27, MRPL28, MRPL3, MRPL38, MRPL39, MRPL4, MRPL41, MRPL43, MRPL44, MRPL47, MRPL48, MRPL49, MRPL50, MRPL53, MRPL58, MRPS23, MRPS30, MT-CO1, MT-CO2, MT-ND1, MT-ND2, MT-ND3, MT-ND4, MT-ND5, MT-ND6, MTA2, MTA3, MTDH, MTNAP1, MTPAP, MYBBP1A, MYO9B, NDC1, NDUFA1, NDUFA10, NDUFA11, NDUFA12, NDUFA13, NDUFA2, NDUFA3, NDUFA5, NDUFA6, NDUFA7, NDUFA8, NDUFA9, NDUFAB1, NDUFAF1, NDUFAF3, NDUFAF4, NDUFB1, NDUFB10, NDUFB11, NDUFB2, NDUFB3, NDUFB4, NDUFB5, NDUFB6, NDUFB7, NDUFB8, NDUFB9, NDUFC1, NDUFS1, NDUFS2, NDUFS3, NDUFS4, NDUFS5, NDUFS6, NDUFS7, NDUFS8, NDUFV1, NDUFV2, NDUFV3, NFS1, NOC2L, NOLC1, NOP2, NPM1, NPM3, NR3C2, NRAS, NUCLEOLIN, OCIAD1, OSTC, OXA1L, PABPC1, PC, PGAM5, PGRMC1, PHB1, PHB2, PIP, PKP1, PLEC, PLEKHH1, POF1B, POLRMT, PRKDC, PRPF19, PRPF39, PRPF6, PSMD4, PTCD3, PTDSS1, PTPN1, PUM3, QPCTL, RAB10, RAB14, RAB18, RAB1A, RAB35, RAB5A, RAB5C, RAB7A, RALY, RBBP4, RBBP7, RCL1, RER1, REV3L, RFC2, RFC3, RFC4, RFC5, RHOA, RHOG, RHOT1, RHOT2, RMDN3, ROMO1, RPL10A, RPL11, RPL12, RPL13, RPL17, RPL18, RPL18A, RPL21, RPL22, RPL23, RPL23A, RPL27, RPL27A, RPL28, RPL29, RPL30, RPL31, RPL35, RPL37A, RPL38, RPL5, RPL7, RPL7A, RPL8, RPL9, RPLP1, RPLP2, RPN1, RPN2, RPS10, RPS11, RPS12, RPS13, RPS14, RPS15A, RPS16, RPS17, RPS18, RPS19, RPS20, RPS25, RPS28, RPS3, RPS3A, RPS5, RPS6, RPS7, RPS8, RPS9, RPSA, S100A8, S100A9, SACM1L, SAMM50, SCD, SCFD1, SCGB2A1, SDHA, SDHAF3, SDHB, SEC22B, SEC23A, SEC24C, SEC61B, SERPINB12, SFXN1, SFXN3, SFXN4, SKP1, SLC25A11, SLC25A12, SLC25A13, SLC25A3, SLC39A14, SMPD4, SNRNP40, SNRPD3, SPECC1, SPTLC2, SRP14, SRP9, SSB, SSR1, SSR4, STAU1, STOML2, SYNCRIP, TAPBP, TBXT, TECR, TEX10, TGM1, THEM6, TIMM50, TIMMDC1, TK2, TMCO1, TMED9, TMEM11, TMEM126A, TMEM160, TMEM165, TMEM33, TOR1AIP1, TRAM1, TRIM38, TUFM, TXN, UBAC2, UQCC1, UQCC2, UQCC4, UQCR10, UQCRB, UQCRC1, UQCRC2, UQCRH, USP39, VAPA, VDAC1, VDAC2, VWF, WDR43, XRCC6, YBX3, YIF1B, YIPF4, YIPF5, YIPF6, YME1L1, ZNF800

Column: mmc3.xlsx-8_days_CI-IC-Gene_names
Genes (520): ABCB10, ABCB7, ABCD3, ABCE1, ACAD9, ACTB, ACTG1, AFG3L2, AGK, AIFM1, ALDH3A2, ALYREF, ANKRD18A, AP2A1, ARL6IP5, ASPH, ATAD1, ATAD3A, ATAD3B, ATP2A2, ATP5F1A, ATP5F1B, ATP5F1C, ATP5F1D, ATP5ME, ATP5MF, ATP5MG, ATP5MK, ATP5PB, ATP5PD, ATP5PF, ATP5PO, ATPAF2, AZGP1, B4GAT1, BCS1L, BRIX1, C1QBP, C2CD5, CACNA1S, CAD, CALU, CANX, CAVIN1, CAVIN3, CBARP, CCDC127, CCDC47, CCDC88C, CCT2, CD2BP2, CDC42, CHCHD3, CHLSN, CHP1, CKAP4, CLPX, CLTC, COA1, COA3, CORO1C, COX11, COX15, COX4I1, COX5A, COX5B, COX6B1, COX6C, COX7A2, COX7A2L, COX7C, COXFA4, CPVL, CSNK2A2, CSNK2B, CTSA, CUL2, CYB5B, CYC1, CYSTM1, DCD, DDOST, DDX21, DDX5, DENND2A, DERL2, DHCR24, DHCR7, DHX29, DHX30, DHX9, DLST, DMAC1, DMAC2, DNAJA3, DNAJB12, DNAJC11, DNAJC13, DNAJC30, DSP, DUSP11, EBNA1BP2, ECSIT, EFTUD2, EIF6, EMD, EPB41L3, ERGIC1, ERH, ETFA, EVA1A, EXOSC1, EXOSC10, EXOSC2, EXOSC4, EXOSC7, FAM162A, FAM20B, FAR1, FBL, FBXL4, FHL2, FIBP, FOXRED1, GADD45GIP1, GALNT2, GAS2L3, GHITM, GLB1, GLG1, GLYR1, GOLM1, GPX8, GRWD1, GTPBP4, GXYLT1, H1-10, H1-5, H4C1, HACD3, HADHA, HADHB, HAX1, HBA1, HBB, HDAC1, HDAC2, HIGD1A, HIGD2A, HNRNPA0, HNRNPA1, HNRNPA2B1, HNRNPA3, HNRNPAB, HNRNPD, HNRNPF, HNRNPM, HNRNPR, HNRNPU, HSPA5, HSPA8, HSPA9, HSPB1, HSPD1, IGF2BP1, IGF2R, ILF2, ILF3, IMMT, KRAS, KRT6B, LACTB, LANCL1, LBR, LETM1, LGALS1, LLPH, LMNA, LMNB1, LRPPRC, LRRC59, LSG1, LYAR, LYRM1, LYRM2, LYRM4, LYRM7, MALSU1, MCU, ME2, MEST, MFAP1, MIEF1, MLEC, MMGT1, MRPL1, MRPL11, MRPL12, MRPL13, MRPL14, MRPL15, MRPL16, MRPL17, MRPL18, MRPL19, MRPL2, MRPL22, MRPL23, MRPL24, MRPL28, MRPL3, MRPL37, MRPL38, MRPL39, MRPL4, MRPL40, MRPL41, MRPL43, MRPL44, MRPL45, MRPL46, MRPL47, MRPL48, MRPL49, MRPL50, MRPL53, MRPL55, MRPL57, MRPL58, MRPL9, MRPS18A, MRPS23, MRPS30, MRS2, MRTO4, MT-ATP6, MT-CO1, MT-CO2, MT-ND1, MT-ND2, MT-ND3, MT-ND4, MT-ND5, MT-ND6, MTA2, MTDH, MTNAP1, MTPAP, MTX2, MYBBP1A, MYO19, NAT14, NDUFA1, NDUFA10, NDUFA11, NDUFA12, NDUFA13, NDUFA2, NDUFA3, NDUFA5, NDUFA6, NDUFA7, NDUFA8, NDUFA9, NDUFAB1, NDUFAF1, NDUFAF2, NDUFAF3, NDUFAF4, NDUFB1, NDUFB10, NDUFB11, NDUFB2, NDUFB3, NDUFB4, NDUFB5, NDUFB6, NDUFB7, NDUFB8, NDUFB9, NDUFC1, NDUFS1, NDUFS2, NDUFS3, NDUFS4, NDUFS5, NDUFS6, NDUFS7, NDUFS8, NDUFV1, NDUFV2, NDUFV3, NFS1, NIP7, NOC2L, NOC3L, NOP16, NOP2, NPM1, NUCLEOLIN, NUP133, OCIAD1, OSBPL8, OSTC, OXA1L, OXSM, PAM16, PDZD2, PGAM5, PGAP4, PGRMC1, PHB2, PIP4K2A, POLRMT, POR, PRDX3, PRKDC, PRPF19, PRPF6, PTPN1, PUF60, PUM3, QPCTL, RAB10, RAB14, RAB18, RAB1A, RAB2A, RAB35, RAB7A, RAB8A, RAP1A, RBBP4, RBBP7, RBM4, RCN2, RDH11, RER1, RFC2, RFC3, RFC4, RFC5, RHOG, RHOT2, RMDN3, RMND1, RNF39, ROMO1, RPL10, RPL10A, RPL11, RPL12, RPL13, RPL13A, RPL14, RPL17, RPL18, RPL18A, RPL19, RPL21, RPL22, RPL23, RPL23A, RPL24, RPL27, RPL27A, RPL28, RPL29, RPL3, RPL30, RPL31, RPL34, RPL35, RPL36, RPL37A, RPL38, RPL4, RPL5, RPL6, RPL7, RPL7A, RPL8, RPL9, RPLP1, RPLP2, RPN1, RPS11, RPS12, RPS13, RPS14, RPS15, RPS15A, RPS16, RPS17, RPS18, RPS2, RPS23, RPS24, RPS25, RPS28, RPS3, RPS3A, RPS4X, RPS5, RPS6, RPS7, RPS8, RPS9, RRBP1, RRP1, RRP12, RRP1B, S100A7, S100A9, SACM1L, SAMM50, SAP30BP, SART1, SCD, SCFD1, SDHA, SDHAF3, SDHB, SEC22B, SEC23A, SEC24A, SEC24B, SEC24C, SELENOT, SF3A1, SF3A3, SF3B3, SFXN3, SFXN4, SIGMAR1, SKP1, SLC1A5, SLC25A11, SLC25A12, SLC25A13, SLC25A19, SLC25A3, SLC25A5, SLC25A6, SLC39A14, SLC3A2, SMIM20, SNRPB2, SNRPE, SPECC1, SPECC1L, SPTLC1, SRP14, SRP68, SRP9, SRPK1, SRPRB, SRSF1, SSBP1, SSR3, SSR4, STAU1, SUN2, SYNCRIP, TBC1D10B, TBXT, TECR, TEX10, THEM6, THRAP3, TIMM21, TIMM50, TIMMDC1, TJP1, TK2, TMCO1, TMED9, TMEM11, TMEM126A, TMEM14C, TMEM160, TMEM165, TMEM201, TMEM33, TMEM70, TMX2, TOMM22, TPST1, TRAM1, TRIM38, TRIP13, TTN, TUBB, TUFM, U2AF1, U2AF2, UBE2G2, UQCC1, UQCC2, UQCC4, UQCC5, UQCR10, UQCRB, UQCRC1, UQCRC2, UQCRH, UQCRQ, USP39, UTS2, VANGL1, VAPA, VCP, VDAC1, VDAC2, YBX1, YIF1B, YIPF3, YIPF4, YME1L1, ZNF800
